Paper: PMC12631026
Gene lists read by software from the paper's tables and supplementary files (Rummagene). Names were converted to human gene symbols, whatever the organism studied; row order is not kept.

Column: BRB3-15-e71056.nxml-TABLE_1-Symbol; BRB3-15-e71056-s001.xlsx-S8-Symbol
Genes (8): ALMS1, BLM, C12orf76, GPATCH4, NCF2, PAM, SERPINC1, SLC12A1

Column: BRB3-15-e71056-s001.xlsx-S4-Symbol
Genes (49): ABCB1, ABCB4, ABCC4, ALB, ALMS1, ANKS6, AOC3, APP, ARHGDIA, BBS4, BLK, BLM, C12orf76, CA14, CACNA1A, CACNA1H, CALR, CCDC180, CXCR4, EDN3, GALT, GIN1, GPATCH4, GSTM1, HLA-DRB1, HP, IL10, IL21R, ITM2B, KCNH2, LAMB2, MAEA, MEFV, MICA, MVK, NCF1, NCF2, PAM, PODXL, PPBP, PRKCE, PTPRO, RFC2, RUNX2, SERPINC1, SLC12A1, SLC12A4, SPP1, SREBF2

Column: BRB3-15-e71056-s001.xlsx-S5-Ensembl; BRB3-15-e71056-s001.xlsx-S5-Symbol
Genes (47): ABCB1, ABCC4, ALMS1, AOC3, ARHGDIA, ATP2A1, BBS4, BLK, BLM, C12orf76, CA14, CACNA1A, CACNA1H, CALR, CCDC180, CXCR4, CYP2D6, EDN3, EP300, GIN1, GPATCH4, GSTM1, HLA-DQB1, HLA-DRB1, HP, IL10, IL21R, ITM2B, LAMB2, MAEA, MAP3K5, MEFV, MICA, MVK, NCF1, NCF2, PAM, PODXL, PRKCE, PTPRO, RFC2, RUNX2, SERPINC1, SLC12A1, SLC12A4, SPP1, SREBF2

Column: BRB3-15-e71056-s001.xlsx-S6-Symbol
Genes (45): ABCB1, ABCC4, ALMS1, AOC3, ATP2A1, BBS4, BLK, BLM, C12orf76, CA14, CACNA1A, CACNA1H, CALR, CXCR4, CYP2D6, EDN3, EP300, GIN1, GPATCH4, GSTM1, HLA-DQB1, HLA-DRB1, HP, IL10, IL21R, ITM2B, LAMB2, MAEA, MAP3K5, MEFV, MICA, MVK, NCF1, NCF2, PAM, PODXL, PRKCE, PTPRO, RFC2, RUNX2, SERPINC1, SLC12A1, SLC12A4, SPP1, SREBF2

Column: BRB3-15-e71056-s001.xlsx-S7-Symbol
Genes (16): ALMS1, AOC3, BBS4, BLM, C12orf76, CA14, CALR, GIN1, GPATCH4, GSTM1, LAMB2, NCF2, PAM, SERPINC1, SLC12A1, SREBF2
